Source: Rummagene, which extracts columns of genes from supplementary tables. Genes are given as human symbols even where the study used another organism, and not in the table's order.

Genes (5): CCK, GLP1R, NPY, POMC, SF1
Column: v1.xml-Table_2-Genes

Paper: PMC13572108
